Paper: PMC2859722
Source: Rummagene, which extracts columns of genes from supplementary tables. Genes are given as human symbols even where the study used another organism, and not in the table's order.

Column: v1.xml-Table_1-Gene_Name
Genes (11): IGF2, IGFBP3, IGF1, IGF2R, IGFBP6, RPL19, IGFBP2, IGFBP4, IGFBP5, IGF1R, PAPPA
